Gene lists read by software from the paper's tables and supplementary files (Rummagene). Names were converted to human gene symbols, whatever the organism studied; row order is not kept.

Genes (16): PRKCA RARB HSD3B1 IGF1R PPARGC1A CDK6 GRB10 CCND1 BCL2 PTPN1 EGFR ARRB1 PIK3R1 INSR ADIPOQ SLC2A4
Column: 24184supplementary_materials.pdf-1-Gene

Paper: PMC11733495
